Paper: PMC13585211
Gene lists read by software from the paper's tables and supplementary files (Rummagene). Names were converted to human gene symbols, whatever the organism studied; row order is not kept.

Column: v1.xml-Table_1-DEG
Genes (13): P4HB, TLR4, EGFR, SOD1, VCP, PRDX1, PTGS2, UBC, TXNRD1, GSR, CALR, CXCL8, TXN

Column: v1.xml-Table_2-DEG
Genes (13): PPP1CC, EEF1A1, HNRNPA2B1, HNRNPA1, XPO1, NPM1, HNRNPC, MATR3, ANLN, NUCLEOLIN, HSPD1, HSP90AB1, PTEN
